Paper: PMC8857206
Gene lists read by software from the paper's tables and supplementary files (Rummagene). Names were converted to human gene symbols, whatever the organism studied; row order is not kept.

Column: 41396_2021_1107_MOESM2_ESM.docx-1-Gene
Caption: increasing volumes of infant formula by tube feeding (24–96 ml/kg/d, composition in Supplementary Table **S1**)  Supplementary figures and tables
Genes (44): DUOX2 MT1A TGM3 CHI3L2 MMP13 IL1A IL22 MS4A7 IRF9 LGALS3BP SOCS3 GUCA1A CDA IL1R2 HES4 PRSS22 FOXS1 ARG1 MMP20 DUOXA1 VNN2 OAS2 RNF39 PLA2G5 UBE2L6 CSF2RB TNIP3 CD163 HERC5 HAL VWCE OASL MS4A8 RBP4 GJB3 IFI44 SDSL RND1 C4orf17 SLC46A2 CMPK2 MMP9 ADGRG3 IFIT1
